Gene lists read by software from the paper's tables and supplementary files (Rummagene). Names were converted to human gene symbols, whatever the organism studied; row order is not kept.

Genes (893): EMILIN1 NHS CCN4 FGD2 AHNAK2 EVI2A COL6A2 HAPLN3 CDX1 PTHLH ABR CCBE1 SOCS3 FAIM2 SAMSN1 MAL SFRP1 HLA-DMB RHBDL3 FGR GPRIN3 SIRPG CD200R1 FCMR GNG2 MMP25 SIGLEC8 CXCL9 INSL3 PRKCB HLA-DRB1 ABHD1 LCK ANKFN1 LTF NSG1 PTGER4 CD163 SLAMF8 SPIC CALHM6 CSF2RA LRRC15 GALR3 TMEM119 SPOCK2 GPR55 GPR171 P2RY12 PTGER2 SLC16A11 HLA-DPB1 BCL11B CYBB CD84 AMACR C1QTNF7 APOBEC3C ARHGAP25 ANO4 CRISPLD2 TNNT3 GNGT2 PLB1 HLA-DQA1 C16orf54 SOD3 TIPE2 IL18BP CARMIL2 HTRA4 PTGER3 CDH19 C1QTNF3 PTGDR GPSM3 FCGR1A TM6SF1 SLC7A7 GPR65 EGR2 ADGRE3 DUOX2 ZAP70 PRDM1 SLC9A9 C2CD4A TLR10 TNFSF8 COL5A1 CR1 ELN TMPRSS4 RGS18 ITK HTR7 NCF1 CSF1R PILRA LYL1 FAP BOC FCER2 GREB1 ICOS COL1A2 PYGO1 ADGRE1 CR2 C1QC PNOC TMEM26 LRRC17 FPR3 RNF175 SIRPB1 NCR3 MYL9 GAL3ST4 CD300LF SCARA5 BHLHE22 FPR1 ICAM1 SNCA KLHL6 OGN DCSTAMP MS4A2 LGALS9 CCL19 RIPK3 FGD3 FOXF1 CD37 CXCL12 ADCY7 FAM167A SPN STMN2 CCDC136 DOCK2 EFEMP1 TMC8 FCN1 RGSL1 S1PR4 C5AR1 TBX21 ADAM12 MUC1 TIGIT CXCL5 HEPH CDH3 GATA3 CAMKK1 DOCK10 PAX5 ARHGAP15 ADRA2A PNMA2 WFDC1 ARHGAP9 PCP4 TLR7 GNB4 CD1C POSTN DSE SSC5D LY75 QRFPR OSCAR FCRLA COL1A1 RGS13 KLHL30 ACKR1 CD72 COTL1 SRPX PLA2G2D WDR86 CRP WNT10A ACTN2 AXL ZNF831 CLEC12A SRARP CD2 COL10A1 GPR34 STAB2 LYPD5 BEND6 CCL5 VCAN P2RY10 PAPPA CD4 RFX6 THEMIS KCNU1 CXCR2 ADAM33 LY9 GLIPR2 CD70 KCNA3 CD33 FAM169A VIPR2 HAMP MMP7 CD5L EMB APOBEC3H KLRD1 RASGRP4 DGKA COL6A3 CD300A INPP5D C1QA RASL10B NGFR OMG TMEM154 UCP2 CASKIN1 PDCD1LG2 KLRK1 ZG16B ADGRB2 SLAMF7 ADAMTS15 ADAMDEC1 CCR5 CCL26 SLC6A6 CTSG TSPAN32 SLAMF1 TESPA1 CIITA GPRC5A TNFRSF17 ZBED2 GPR84 PLEK C9orf152 HSPB6 ALOX5AP GPR85 POU2AF1 FCGR2A DPT SIGLEC10 PSTPIP1 RNASE6 PLN ITGA9 CD1B GPBAR1 SNX20 SLC7A8 CDH17 PLAUR SIGLEC5 LOXL1 GBP5 NCF4 CORO1A CXCL8 APOBEC3A MNDA CD22 MS4A4A GZMK SIGLEC12 GZMA PTPRO ARHGAP30 L1CAM EFNB3 PLCB2 RAB31 SAMD3 KLK10 CLEC7A STRA6 CHI3L2 FNDC1 SELPLG CCL4 CLEC4E MLC1 ABI3 CAMK4 FAM78A CD80 CCR8 LXN SIGLEC7 SMIM2 CCR7 LST1 SLA2 PTCH2 TMEM132E EGR3 F13A1 TIMP1 CD40LG GREM1 C3AR1 GEM PLAC9 LRRK1 FOSL1 WDFY4 HCLS1 CXCL1 DUSP4 TBX3 CXCR4 BNC2 FMNL1 SIGLEC11 ADAP2 TLR8 CCR1 TPSB2 NLRC3 CREB3L1 HSPB2 IL18RAP CXCR1 CADM3 MXRA5 PYY LRRC4C SLITRK4 LRRN3 ISLR RCAN2 ANK2 CXCL3 LILRA2 SEMA4D PARM1 PAGE4 CPA3 GPM6A SCUBE3 TPSAB1 TNFSF13B ADTRP BCL2A1 SNTG1 TASL GAPT FMN1 GLIPR1 GCSAM ANTXR1 MFAP5 PTPRR FLT3 PRAM1 CD247 LILRB2 CXCL11 OLFML2B IKZF1 ARL11 HK3 COX7A1 IL33R P2RX1 GPNMB AOAH SPI1 SLIT2 ZNF683 CD69 MS4A1 ABCD2 TNFSF18 GALNT5 CD300C HLA-DQB1 HLF DAPP1 VENTX DOK2 OMD CASP5 LTA CD53 ATP2A3 LILRB5 CD300E ITGBL1 THBS2 TRAF3IP3 CLMP COL17A1 NIBAN3 CD79A CTSK RUBCNL IL13RA2 IL24 FCGR3A ALOX5 PRKCQ PDZRN3 COL3A1 FAM163B HSPB7 HLA-DRB5 RUNX3 CXCR3 IKZF3 PIK3R5 CXCL14 FBXO40 IL21R MILR1 HPSE MGAT5B FCRL5 LCP2 PODNL1 LGR5 DCN C1QTNF1 EMP3 ST6GALNAC1 COL16A1 DES CCL18 PDE6G C1QTNF2 CD5 MEI1 SIGLEC9 LUM CD3G LILRA1 PYGM MCOLN2 CLEC4G SP5 MEOX1 SEMA4A AEBP1 IL7R GPR174 SIDT1 RAC2 PRRX1 EPB41L3 LAX1 REG4 CCL21 PCDH7 TLR2 SGCA PEG10 PRAMEF8 FMOD PTGIS MRC2 CRTAC1 CCDC80 NCR1 CLEC11A KLRB1 RHBG SMIM43 NMUR1 EVI2B GALNT17 RTN1 PMP22 CFP GFPT2 IL10RA IL34 TCN1 WNT1 COLEC10 PODN CYTIP CXCR6 GIMAP4 STAP1 PLTP CHN1 PRF1 HAS1 CLEC4A CTSW SHISAL1 CD38 GLI3 MS4A4E CRTAM DOCK8 IGFBP6 CCR4 FGL2 FCRL3 AQP6 CLIC6 CD19 CD96 GZMH CSF2RB CCN5 RAB33A IRAG1 RASAL3 ADD2 PLAU ADA2 S100A12 CLEC2B ACKR5 SLAMF6 PIK3CD ECM1 ZEB2 TCL1A MXRA8 LAIR1 DCLK1 C1QB NRROS CERKL TIFAB EGFL6 EOMES GMFG WIPF1 SYNDIG1 GPR82 ARRDC5 FASLG CD3E LAMA2 GSTM5 ST8SIA4 KLK4 SELP CTNNA2 STYK1 FGF7 CPEB1 CD177 CLEC17A MT1M CLEC9A SHISA3 XYLT1 C16orf89 NMNAT2 HAND2 SIGLEC1 BNIP5 PLXDC1 GNG8 PTGIR GPX8 GZMM SIT1 SFTA2 P2RY13 GNA15 MS4A14 CMKLR1 PARVG ADGRE2 INMT UBASH3A C14orf180 GPR68 IL10 EPHA3 PLAC8 HVCN1 PTPN22 FBN1 INPP4B MMP12 CHRDL1 CD209 APCDD1L TREML1 BMP5 PDPN IL2RB COL8A2 ASB2 STAB1 IL12RB1 TMIGD2 NLRP3 TWIST1 IL16 DNAJC5B HRH1 WNT2 SFRP4 CD180 ITGB6 LCP1 KEL BANK1 CILP SCIMP DACT1 NOTUM SMPD3 OSM AIF1 CYTH4 FOXD1 SLC1A2 HAVCR2 SPTSSB TMEM158 UNC5C C11orf21 NTF3 RYR1 NIBAN1 IQCH GDF6 SAMD9 GAB3 GFRA2 GIMAP1 PTPN7 CD27 MFAP4 CRYBB1 KCNE4 TRARG1 RASSF2 ELANE STK17B PTPRC SH2D2A FDCSP CDH11 CLEC5A TNC FCRL6 FERMT3 MMP2 CPNE5 ACSL6 INTS6L SYTL3 TSPAN11 KLHDC7B HS3ST2 LTBP2 PLCXD3 TMEM71 JCHAIN PRUNE2 HLA-DQB2 FCN3 DIO3 LSP1 GZMB LY86 RCSD1 CRISPLD1 TNXB IGFN1 SAA2-SAA4 LAPTM5 HLA-DPA1 PYHIN1 FCRL1 PI3 MYO1G TBXAS1 JAK3 CD86 LILRB1 PEAK3 PLA2G4A LSAMP TFEC FZD2 CMTM2 IL2RA PCBP3 VSIG1 LILRA5 SYNC NFAM1 CFD SSPN SLC8A1 PAMR1 PLEKHS1 STX11 PI16 TYROBP VILL BTLA CCL22 IL1B TMEM200A TRPV6 TREM2 BLK CD52 RHOH MS4A6A PHOSPHO1 GLUL ABI3BP TNFRSF13C NUDT10 CEACAM6 MPEG1 SLA MARCO CRHBP PTGS2 EMILIN2 GPR132 PLA2R1 KCNK6 CSF3R GSDMA CD8A CHRNA1 AREG WAS C7 CHIT1 SELL APOBEC3G PRDM8 BIN2 DOK3 STING1 HLA-DQA2 C11orf96 SYNPO2 IFI16 CST7 ADAMTS2 MGP GPR18 MAP4K1 ADAM28 PRELP ITGB2 IPCEF1 CELF2 NCKAP1L ITGA3 CD226 TACSTD2 SASH3 SPIB ITGA4 FOXS1 SIGLEC14 RASGRP1 LPAR1 CCL11 SUSD5 FOLR2 GGT5 MAP1A PDE1A HLA-DRA RNF43 AIM2 FABP3 CHST2 GPR141 CD6 CLEC1B TIMD4 C1orf162 PHYHIPL ASB4 PLEKHO2 SYK DUOXA2 GPR183 SAMD9L SAA1 SCGB3A1 MGAT3 LILRA4 KCTD12 VSIG4 BIRC3 TSHZ3 ACAP1 SLFN12L TAGAP GABRP FPR2 MOXD1 TRIM22 CD48 IGSF21 DPEP2 ZBP1 TECTB CEACAM4 CALB2 JPH2 CRIP1 POU2F2 HLA-DOA CRLF2 CXorf65 SMOC2 PTAFR COL14A1 HACD4 KCNN4 SPOCD1 HBD SVEP1 PTN RUNX2 GSTA3 CLEC10A VAV1 IL6 ITGAX EBI3 NDNF BTK SH2D1A PLD4 FYB1 CCR2 HCK TNFRSF8 MSR1 SLC45A2 S100A4 THEMIS2 COL6A1 IFI44L ANXA1 NTRK2 ARHGDIB GLT8D2 RGS1 CYSLTR1 JAKMIP1 VEGFD GAS1 TNFRSF13B XCR1 LILRB4 MYEOV ADAMTS12 TBX4 LPAR5 MAMDC2 MYO1F SIRPB2 SRGN IGSF6 MS4A7 MZB1 ICAM3 FBLN2 CD1E IL2RG CPXM2 MAP1LC3C
Column: Table_4.XLSX-Sheet1-id
Caption: immune scores. Eighty-nine genes with a p < 0.5 were included for further analysis (**Supplementary Table 4**)  The results of univariate COX regression analysis  Click here for additional data file

Paper: PMC8059369
